Paper: PMC12846594
Source: Rummagene, which extracts columns of genes from supplementary tables. Genes are given as human symbols even where the study used another organism, and not in the table's order.

Column: vetsci-13-00107.nxml-Table_3-Gene_Symbol
Genes (9): CLCA1, VEPH1, DLK1, CNR1, KRT2, TNFAIP6, KRT1, PTX3, IGH
